Gene lists read by software from the paper's tables and supplementary files (Rummagene). Names were converted to human gene symbols, whatever the organism studied; row order is not kept.

Genes (5): GLS, GLYAT, GUCY2C, QPCT, SERPINA1
Column: IJO-69-2064.nxml--Haplotype_pair
Caption: 0.025, these SNPs were not in linkage disequilibrium (D’ = 0.04, r2 = 0.00) [**Table 5**]  Haplotype distribution for SNPs-rs2071861 (CRYBA4), rs5752083 (CRYBB2), and rs5996863 (CRYBB2)AACAATACCACTGACGATGCCGCT

Paper: PMC8482906
